Gene lists read by software from the paper's tables and supplementary files (Rummagene). Names were converted to human gene symbols, whatever the organism studied; row order is not kept.

Genes (6): CDC123, HNF1B, KCNJ11, SLC30A8, TCF7L2, WFS1
Column: 1753-6561-3-S7-S49.nxml--Gene_region
Caption: than 40 years were excluded from the study to eliminate patients with possible type **1**  Summary of the seven original SNPs from Lango et al. [3] for which seven other SNPs were substituted in our studyTCF7L2KCNJ11SLC30A8CDC123WFS1TCF2HHEX-IDE

Paper: PMC2795948
